Paper: PMC4440522
Source: Rummagene, which extracts columns of genes from supplementary tables. Genes are given as human symbols even where the study used another organism, and not in the table's order.

Column: srep09758-s1.doc-0-Supplementary_Table_1_Positive_control_sets_used_to_estimate_false_negative_rates_of_GEPA_predictions
Caption: Supplementary Information
Genes (50): ACTN2, ATP2A2, CD9, CRIPTO, DNMT3B, DPPA2, DPPA4, DPPA5, FABP3, FGF4, GAL, GATA4, GATA6, GDF3, GJA4, GJA5, GRB7, HAND2, HCN4, ISL1, KLF4, LEFTY1, LEFTY2, MEF2C, MYBPC3, MYH11, MYH6, MYH7, MYL2, MYL7, MYOCD, NANOG, NKX2-5, NPPA, NPPB, PLN, PODXL, POU5F1, SGCA, SOX2, TBX2, TBX20, TBX3, TBX5, TERT, TNNI1, TNNI3, TNNT2, UTF1, ZFP42

Column: srep09758-s4.xls-Supplementary_data_sets-Gene
Caption: Supplementary Dataset 1
Genes (474): ACVR1, ACVR1C, ACVR2A, ACVR2B, ADAM17, AFDN, AHR, AKT1, AKT2, AKT3, AMHR2, APC2, APH1A, ARHGEF11, ARID5B, ASB2, ATF3, AXIN1, AXIN2, BAD, BMP2, BMP4, BMP5, BMP6, BMP7, BMP8A, BMP8B, BMPR1A, BMPR1B, BMPR2, BTRC, CACYBP, CAMK2A, CAMK2B, CAMK2D, CAMK2G, CAMKK2, CAMSAP3, CASP9, CASZ1, CAVIN1, CBLB, CCDC80, CCND1, CCND2, CCND3, CD109, CDKN2A, CDKN2B, CEBPD, CER1, CHP2, CHRD, CIRSR, CLSTN1, CNN1, COMP, COPS8, CREBBP, CREM, CRIP1, CRIPTO, CRYAB, CSNK1A1, CSNK1A1L, CSNK1E, CSNK2A1, CSNK2A2, CSNK2B, CTBP1, CTBP2, CTIF, CTNNB1, CTNNBIP1, CTNND1, CUL1, CXCL1, CXXC4, CYTH2, DAAM1, DAAM2, DACH2, DCN, DKK1, DKK2, DLL1, DLL3, DLL4, DLX2, DLX5, DNAH2, DNAJB4, DNMT3B, DPPA4, DPPA5, DTX1, DTX2, DTX3, DTX3L, DTX4, DVL1, DVL3, E2F4, E2F5, EBF1, EBF2, ECM1, ECM2, EFNA1, EFNB2, EFNB3, EGR1, EGR2, EGR3, EMX1, EN1, ENG, EP300, EPHA4, EPHA6, EPHB2, EPHB3, EPHB6, ERG, ESR1, ESRRB, ESRRG, ETS2, EVX1, FBXW11, FGF4, FGFR1, FKBP5, FLI1, FLNB, FNIP1, FOS, FOSB, FOSL1, FOXH1, FRAT1, FRAT2, FST, FZD1, FZD10, FZD2, FZD3, FZD4, FZD5, FZD6, FZD7, FZD8, FZD9, GAL, GATA4, GATA6, GDF5, GDF6, GDF7, GLIS2, GON4L, GPC4, GRB7, GREM1, GSK3B, H2BC11, H2BC21, HAND1, HAND2, HDAC1, HDAC2, HES1, HEY1, HEY2, HEYL, HIC1, HOPX, HOXB1, HOXB2, HOXB3, HOXB5, HOXB9, HOXC4, HOXC8, HR, HRAS, HSPB1, ID1, ID2, ID3, ID4, IFI16, IFI35, INHBA, INHBB, INHBC, INHBE, IRF1, IRX3, IRX5, ISL1, JAG1, JAG2, JMJD7-PLA2G4B, JUN, JUNB, JUND, KANK1, KANK2, KAT2A, KAT2B, KCNIP3, KDR, KLF1, KLF6, KLF9, KRAS, LAMA4, LBH, LEF1, LEFTY1, LEFTY2, LFNG, LHX1, LIN28A, LIX1, LMNA, LMO2, LRP5, LRP6, LRP8, LRRTM1, LTBP1, LYL1, MAML1, MAML2, MAML3, MAP2K1, MAP2K2, MAP3K4, MAP3K7, MAPK1, MAPK10, MAPK11, MAPK12, MAPK13, MAPK14, MAPK3, MAPK8, MAPK9, MAPKAPK2, MAPKAPK3, MEF2C, MEIS1, MEIS2, MEOX1, MEOX2, MESP1, MFNG, MICAL2, MITF, MIXL1, MSX1, MYBL1, MYC, MYCT1, MYL7, MYOCD, NANOG, NCSTN, NFAT5, NFATC1, NFATC2, NFATC3, NFATC4, NFIB, NFIX, NKD1, NKD2, NKX2-5, NKX3-1, NLK, NODAL, NOG, NOS3, NOTCH1, NOTCH2, NOTCH3, NOTCH4, NR0B1, NR2F1, NR2F2, NR4A1, NUMB, NUMBL, PDLIM3, PIK3CA, PIK3CB, PIK3CD, PIK3CG, PIK3R1, PIK3R2, PIK3R3, PIK3R5, PITX1, PITX2, PLA2G10, PLA2G12A, PLA2G12B, PLA2G2A, PLA2G3, PLA2G4A, PLA2G5, PLA2G6, PLAGL1, PLCB1, PLCB2, PLCB3, PLCB4, PLCG1, PLCG2, PLN, PODXL, PORCN, POU4F1, POU5F1, PPARD, PPARG, PPARGC1A, PPP2CA, PPP2CB, PPP2R1A, PPP2R1B, PPP2R5A, PPP2R5B, PPP2R5C, PPP2R5D, PPP2R5E, PPP3CA, PPP3CB, PPP3CC, PPP3R1, PRICKLE1, PRICKLE2, PRKACA, PRKACB, PRKACG, PRKCA, PRKCB, PRKCG, PRKX, PROX1, PSEN1, PSEN2, PSENEN, PTGS2, PTK2, PXN, RAC1, RAC2, RAC3, RAF1, RBL1, RBL2, RBPJ, RBX1, RFNG, RGS5, RHOA, RNF213, ROCK1, RPS6KB1, RPS6KB2, RUNX1, RUNX2, RUVBL1, SALL1, SCMH1, SENP2, SETBP1, SFRP1, SFRP2, SFRP4, SFRP5, SH2D2A, SHC2, SIAH1, SIX1, SIX2, SKP1, SMAD1, SMAD2, SMAD3, SMAD4, SMAD5, SMAD6, SMAD7, SMAD9, SMAP1, SMN1, SMURF1, SMYD1, SNAI2, SNW1, SOX17, SOX18, SOX2, SP1, SP5, SP6, SPAG9, SPHK1, SPHK2, SRC, SUN1, TAGLN, TAL1, TBL1X, TBL1XR1, TBL1Y, TBX2, TBX20, TBX3, TBX5, TCEA3, TCF7, TCF7L1, TCF7L2, TERT, TFDP1, TGFB1, TGFB2, TGFB3, TGFBR1, TGFBR2, THBS1, THBS2, THBS3, THBS4, TMEM185A, TNNI3, TP53, TRIB3, TRIM63, TYK2, UTF1, VANGL1, VANGL2, VDR, VEGFA, WIF1, WNT10B, WNT11, WNT2, WNT2B, WNT3, WNT3A, WNT4, WNT5A, WNT5B, WNT6, WNT7B, WNT8A, WNT8B, WNT9A, WNT9B, ZBTB16, ZFP42, ZFYVE16, ZFYVE9, ZMAT3, ZNF467, ZNF703, ZNF710
